Gene lists read by software from the paper's tables and supplementary files (Rummagene). Names were converted to human gene symbols, whatever the organism studied; row order is not kept.

Genes (6): ALKBH5 YTHDF1 YTHDC1 METTL3 METTL14 FTO
Column: main.nxml-Table_1-m6A_regulators

Paper: PMC10840115
